Paper: PMC3484098
Gene lists read by software from the paper's tables and supplementary files (Rummagene). Names were converted to human gene symbols, whatever the organism studied; row order is not kept.

Column: 4188.nxml--Human_mRNA
Caption: PrimerDepot (http://primerdepot.nci.nih.gov) or designed using the PearlPrimer software (Marshall, 2004) and are summarized in **Table 1**  Primers used for quantitative PCRGAPDHIL-8IL-6CXCL1CXCL2CXCL3CCL2CCL5SCNN1ATMEM16A
Genes (9): IL6, SCNN1A, CCL2, CCL5, CXCL1, CXCL2, CXCL3, GAPDH, ANO1
